Source: Rummagene, which extracts columns of genes from supplementary tables. Genes are given as human symbols even where the study used another organism, and not in the table's order.

Genes (10): CCR5, CCR3, CXCR3, CCR6, CCR4, CXCR5, CCR8, CCR10, CCR1, CCR7
Column: v1.xml-Table_1-Chemokine_Receptor

Paper: PMC8266128
